Source: Rummagene, which extracts columns of genes from supplementary tables. Genes are given as human symbols even where the study used another organism, and not in the table's order.

Genes (13): PRKDC, CLDN4, PDK4, RAP1GAP, CFH, GALNT13, FN1, PLCB4, INPP4B, PDE3A, GAPDH, IL6, CDH6
Column: CCS3-20-e70115-s003.docx-0-Name

Genes (198): BAIAP2L1, RPS28, PTPRK, ITGB1, MSH6, NECTIN3, SPTBN1, ECE1, BSG, AXL, PTMA, LRP5, SEMA4C, FXR2, ECM2, FLNA, TNFRSF21, EIF3H, TGM1, DDX43, ITGB5, CPNE3, EIF2S1, RPS17, TRIM25, ABCD3, CD46, RPL13A, PRPF8, EPG5, KLK10, RPS10, HMMR, GLG1, CSRP1, ZC3H4, SEPTIN10, CEBPD, PTPRJ, EIF4A1, LOXL2, TXLNA, CDCP1, M6PR, S100A6, LRPPRC, RPS27A, PTPRM, LRP6, TOMM40, CTNND1, OSMR, LRP1, ATP5MG, RPS5, RPS20, IGF2BP2, NUP205, GGCT, DCBLD1, IGF2BP1, LAMA5, RPS9, MET, PLD3, EHD1, PLOD1, EIF4G3, ADGRA3, YBX3, ANTXR2, FLNB, COL18A1, B4GALT3, MYO1B, ADAM15, DNAJC13, ADAM8, PFDN1, SFPQ, IL6ST, SERBP1, IQGAP1, G3BP1, EGFR, UACA, PLXNA3, ALDOA, YBX1, UPF1, GOSR1, LYPD3, ITGA3, ITGA1, TPST2, CYFIP1, AIFM1, THBS1, CDH6, FAT1, GNAI3, CPD, CTSA, CTSV, EPHB2, LMNA, MPRIP, MAST4, ESR1, TPR, ITGA2, RPS18, GOLM1, MYL6, SACK1H, CDC42BPB, CHST14, SERPINE1, TMEM123, TRIO, SEC16A, ACTN4, EIF2S3, PPL, GNAS, RANBP2, HACD3, EDF1, ROR1, STAU1, DYNC1H1, SRPRB, FKBP15, DDX3X, KTN1, NUP93, DCBLD2, CHST11, HMGB2, MCAM, TRAF7, TPST1, MYO1C, MOGS, ALCAM, WDR3, MT-CYB, TMEM132A, COLGALT1, ALDOB, TRIOBP, NOTCH2, NCAPH, ANXA5, ITGB4, GSTP1, ENPP1, COL11A1, SNRNP200, PTPRS, JAG1, ICAM1, PLOD3, ITGA6, IGF2R, ANXA1, EPHA2, KIF4A, RAN, F2RL1, TFRC, PHGDH, ESAM, ASPG, NPC1, L1CAM, NXF1, PTPRA, TGM2, PTPRF, HADHA, COL5A2, LGR4, NES, CEP55, CPT1A, FGFRL1, AHNAK, MFGE8, NAT10, SRSF5, TPD52L2, IGFBP3, RPS7, DDX5, ITGA5, GNS, DNAJB6
Column: CCS3-20-e70115-s002.xlsx-Sheet1-Unnamed_1

Paper: PMC13601855
